Paper: PMC11555487
Gene lists read by software from the paper's tables and supplementary files (Rummagene). Names were converted to human gene symbols, whatever the organism studied; row order is not kept.

Column: MGG3-12-e70033.nxml-TABLE_1-Gene
Genes (15): SHOX, RAB39B, G6PD, ATP6AP1, SRY, CLIC2, IKBKG, LAGE3, DKC1, TAFAZZIN, F8, RPL10, TMLHE, GDI1, FAM50A
